Paper: PMC6309921
Source: Rummagene, which extracts columns of genes from supplementary tables. Genes are given as human symbols even where the study used another organism, and not in the table's order.

Column: mmc2.xlsx-Downregulated-Gene
Caption: rapid degradation kinetics. In contrast, 2,722 mRNAs were significantly upregulated based on DESeq2 analysis (**Table S1**)  Table S1. Gene Expression Analysis in SPT6-Depleted Cell, Related to Figure 7List of upregulated and downregulated genes following SPT6 depletion in nuclear poly(A)+ RNA-seq
Genes (1702): PRKAA2, BRD7, PHYKPL, RBM33, TRIM13, SLC29A2, ODF2, MACIR, CCDC71L, HRK, INHBB, ATXN7L1, FAM110C, SAFB, CORO6, PPP2R2A, PCED1B, SH2D2A, KIF7, MSANTD2, SLC6A19, TOR1AIP2, ZNF629, PALB2, METTL5, ALMS1, MLH3, P2RY11, DCAF6, LPAR5, RAB28, CFAP263, CRYZL1, OGT, MPHOSPH9, ATG16L2, HHIPL2, RNF169, NAIP, DNAJC2, MAMSTR, PGM2L1, ADGRG1, ACOT11, ITPR2, ZCCHC7, KPNB1, SNPH, EFCAB14, RBM26, KIF13A, LMTK1, SKA1, RBFOX2, TMEM243, KRI1, FBXO27, SGO1, CCDC121, EHBP1L1, IQCB1, VCPKMT, SECISBP2, ABHD17C, TMC5, MGA, CHD7, FAM86B1, ENTPD4, CALCOCO2, JAK3, FZD4, CDC42BPA, CARD10, GK5, MTPAP, SH3BP5, DENND6A, TYW3, DHX36, GPR153, TAS2R4, SOS1, OTUD7A, ZC3H15, KIF11, OSBPL6, EIF3J, CCDC122, GTPBP2, MYO9A, MTMR4, TRPM4, NPHS1, FANCM, HLX, LRRFIP1, ZRANB2, KCNC4, NOD1, ORC2, UNC13A, TRMT11, VAMP2, SHTN1, ATXN7L3B, PDE7B, TLE2, SMC4, IRX3, HCN3, REP15, HNRNPH1, ARPP19, AMY2B, RNF182, TENT5A, ARK2C, ESPN, ZCCHC9, PGBD2, CPNE7, XPOT, CSAD, KLHL9, CCT6A, PPP1R12B, LIN7B, AUTS2, FBXO17, NR4A1, FZD10, ZFP91, RNF146, PBX4, KAT6B, CDON, AKAP10, ZNF618, PABPC1L, NSD2, WDR62, PTP4A1, ZBTB5, MAPK4, MECOM, MPV17L, KLHL5, CCNT1, WDR89, C9orf153, CNTLN, CEP85, ZNF692, SLC25A27, DDHD2, MFSD12, MYLK3, TMEM170B, SPICE1, TAOK3, SH2B2, UNKL, PKIG, C19orf25, HES7, TRPS1, MTERF3, HP1BP3, RAP2B, TUBA8, TAF1, RBM41, STON1, CCNI, ENTR1, NR6A1, EIF2AK2, GAS2L2, LLGL2, ASB1, METTL4, MAVS, ATP8B2, ZNF831, RHOU, SASS6, SLC2A14, EIF2S2, DENND1C, CEBPG, RCN3, POLQ, METTL1, CEP126, ZNF197, RPP14, NUDT16, STPG3, BCL2L2, NACA, SOCS4, AQP1, MIA3, ZNF623, KNOP1, PDCD5, DHX35, FBXO44, MYLK4, IPO9, PRR11, INO80D, PTGDS, EIF4G2, CEP55, AHI1, HILPDA, IBTK, ZC3H8, PCOLCE, RNF19A, SCAPER, NPIPB5, C17orf75, TRA2A, C9orf72, RAD54L, CCNL1, MINDY2, SHOX2, CAPZA1, SORBS2, CBS, HNRNPR, TLK1, RPP38, NRG2, CXCL2, ZDHHC6, ASPM, HNRNPH3, TMEM92, OSBPL7, CCAR1, TMEM181, PPP1R15B, FAM133A, MKI67, ZC3H11A, SRPK1, SRP72, SETD2, SENP2, ZHX3, FOXO6, TRIM3, HOXD4, LMO1, C9orf152, GRK7, DRC4, ZNF202, HDC, GFOD1, GNE, HOXB6, C22orf39, ENTREP3, PLEKHA8, RSRC1, R3HDM1, DSN1, SRSF11, TACC1, GCNT2, DEK, MAK16, SCYL3, SH3PXD2A, CYP27B1, XRCC2, PTER, WDR43, ARL14EP, CENPF, TRA2B, ESPL1, CYBB, GPBP1L1, ENOSF1, SPIRE2, PRKDC, CHN1, IWS1, HNRNPA3, ZKSCAN1, KLHL8, MTRF1, PRTG, TARDBP, DAZAP1, DLGAP5, AKNA, MIOS, ZNF195, PSME3IP1, PCSK1, TAS2R14, FBXO30, TMEM167A, CARS1, RGMB, GUCY1A2, KCNIP2, TCERG1, MAT2A, MYO1A, HIP1, GTF2H3, ALPI, XPA, PAWR, SFXN3, AARS1, RAPH1, BTN3A1, C2CD2, ZNF354B, DCAF16, POU2F3, NR4A2, ATP2A3, ZNF292, HOXB4, C5AR2, ZNF691, RBM15, SORBS1, TMEM266, HOMER1, HNRNPA1, TRIM65, BLM, RAD51AP1, CCDC137, CNTRL, FBXO43, SPINK13, CACNG3, SETDB2, MLXIPL, ARHGAP21, ANKRD40, ZNF107, ZXDA, MFHAS1, USPL1, GLMN, ZNF81, ZNF791, MASTL, USP13, CAMTA2, EVPL, ZNF160, HNRNPA2B1, GID4, KRCC1, SYNE2, PMEPA1, CCDC7, BPTF, TNFAIP8, TMED8, GOSR1, CCDC61, SETD6, AMMECR1, CUL4A, GJA5, PIP5K1B, PTAR1, ZNF784, FUS, RBM39, CCDC138, ZYG11A, KCNIP3, FER, POLI, SLC38A2, ZBTB24, PALM2AKAP2, CRB2, ZNF507, ANKRD36, MCF2, MLLT10, KMT2E, DDIT3, S1PR3, BAG5, ZRSR2, ZNF678, USP27X, SS18L1, GPSM1, EEF1E1, INIP, RSRC2, GOLGA3, P2RY6, THAP5, TSEN15, MYSM1, PTPN18, MBNL3, KCNRG, MOCOS, ABAT, DDHD1, CTH, ZNRF3, CEP350, SACS, EFR3B, EXOSC2, KHDC4, LUC7L3, INTS8, FBXO34, RLIM, RAB11FIP2, KLF17, PAIP1, PPP1R3D, MPHOSPH10, NKTR, POGK, CYP1B1, PVRIG, MBD2, MAML1, MITD1, NARS1, TAF1A, DRAM1, DUS4L, INCENP, DDX17, ATAD3B, TAF4B, ZNF280D, PRKX, TIMM9, PSMC3IP, TFAP2A, RNF168, CNNM1, MILR1, VSIG10, SPDL1, BTN3A2, LGALS9, RSKR, NUCKS1, BDP1, TEX15, S1PR5, DTX4, TYW5, RBM17, POLG2, FANCF, LHX6, CEP70, ZNF714, MORN1, ROCK2, ARID3B, SPIRE1, ZNF644, PLEKHN1, ESYT3, RC3H2, PRP4K, CWC22, TRIM7, SDR16C5, ZFP36L2, LRRC37A, MAPK11, LONRF2, NBEAL1, ZC2HC1A, SORCS1, UTP3, RBM12B, LSM6, SMC3, CCSAP, SLC25A30, MAN2C1, FLACC1, EPN2, CNKSR1, PLA2G3, FAM227A, MKRN3, PCIF1, MSANTD4, PLEKHF2, LDLRAP1, SFXN2, ANKRD11, HDAC11, PDIK1L, ZNF165, DLG3, CSNK1E, TOM1L1, BCAM, KRT17, CCDC78, TAC3, ZC3H12A, RELL2, RAD54B, C21orf58, ZNF544, HSPB7, ANKRD18B, HNRNPDL, RPL36A, PITPNB, ZNF24, TRIM33, CACNB2, DBF4, SLC60A2, TCOF1, AP1S3, QSER1, DYNC2H1, SRRM1, SLC22A15, CHAC1, PHF14, LRP8, NEMF, SMARCE1, IREB2, SOCS5, ASXL2, PILRB, CCDC174, OTOG, CKAP2L, ZNF805, PMFBP1, GINS4, RMND5B, BUB1, IFT81, PAQR6, RBL1, NUFIP2, FRA10AC1, FAM167B, ZNF397, MFNG, EIF3A, PELI3, BCL6B, PROSER1, PLEKHG5, TROAP, EXO1, FAM76A, CLHC1, UBA3, SLC27A1, ADNP, PDE4DIP, CHAC2, RGS16, PAICS, SCN4A, ARHGAP11B, GOLGA4, HPD, SNORC, ZBTB12, SESN3, ZNF169, SENP1, CBARP, CCDC34, ADORA1, SKA2, DENND11, TCF20, CHRNA10, MAGEF1, RANBP6, DDX46, DEPDC1, TRIM38, TNNT1, DNMT3L, ZBTB39, KCNQ1, DKC1, GTPBP4, KMT2A, BAZ1A, GNPNAT1, POLR1G, NR4A3, ZNF619, CEP152, LYRM7, ZXDC, TRPV3, STARD8, SMYD4, SOCS7, RUFY3, GRIPAP1, SEC14L4, DSCC1, SLC27A3, ARL5A, AKAP5, NUP107, MAP3K4, PSAT1, SPOCK1, SSH3, KLF13, PPARA, NDEL1, RSF1, COL9A3, ZFP62, PRKAB2, MCF2L2, REL, ESF1, IGIP, ZNF7, ANXA8, OTUD7B, ZNF704, GOLGA6L9, DSTYK, ZBED3, U2AF1, NAA16, IL20RB, TLK2, TIGD2, HSPA12A, NFIA, EPC1, MCU, CALD1, FBXO21, LRRC37A2, NSRP1, FAM86B2, INHBE, ZFC3H1, OPLAH, NLGN4X, CCDC9, POLE2, INTS13, SNAI2, PLK4, NCAPG, SOWAHC, ZNF37A, SKIL, GABBR1, DCAF10, BRD10, RBBP6, DERL3, DHFR, CEP290, ZNF573, SRSF10, KRT16, NDC80, DDIAS, MAB21L3, RBM43, GRPEL2, TRMT5, H4C5, HMG20B, VSIG10L, RIMKLB, TP53I11, DPF1, FIZ1, CAMKK1, PTGES3L, TCIM, CFDP1, ZBTB22, ACTR3B, ZCCHC3, PSIP1, MMACHC, RNPC3, TEDC2, GNB4, E2F2, EFCAB11, TVP23C, SETX, RIC8B, CCDC77, KMT5A, LRRIQ1, CEBPZ, REV1, NSUN4, ZNF182, MYCBP2, RBM28, DLK2, FANCB, RHOV, CALHM2, POLR3G, SOX4, ANP32B, HOXB5, CBX2, NPY4R, CUTC, R3HCC1L, SLC43A3, TGDS, HEXIM1, MND1, SUPT20H, PDP2, POU2F1, FOXC2, FAM133B, FNBP4, ZBTB8A, FKBP11, WDR19, IL17REL, TMEM223, EIF4B, LEO1, PCF11, DAPP1, PRIM1, KHNYN, PPP2R2B, NBPF12, FASN, ZNF552, EPB41, MDM4, INO80, TNRC6A, KIF18B, F2RL3, ZNF280B, EVPLL, TRMT13, RIMS3, TBC1D31, MLLT6, CCDC9B, NCCRP1, PPARGC1B, ARL13B, BCL2, RBAK, TRIB3, UPF3B, IFIH1, ACVR2B, AARS2, BIRC7, PRPF38B, TAF3, EML3, PPRC1, FEM1B, NFXL1, ZSCAN29, DHTKD1, CA5B, ULBP1, CCDC18, R3HDM2, ABLIM1, NFIB, GPR161, LONRF1, RPL7L1, SLC7A11, TAF1D, AHRR, TRIP11, ANKRD9, ZNF675, C10orf62, FKRP, ZNF273, NSD1, PPP4R2, TMOD4, YEATS4, FLVCR1, MAFG, CDK18, SREK1IP1, CSPG4, RAB42, SIX4, ARFGEF2, TCEAL9, ZNF594, WDR75, ANKRD17, HELQ, HES2, RAP2C, YES1, PPP1R21, SERBP1, DLX3, PNN, NAP1L1, HAUS8, EIF2S3, CRYBB3, AKAP7, FYRD1, GPATCH1, BBOF1, COX19, MAP7D3, SLF1, ZNF562, MATCAP1, RNF125, CREB5, DNAJC25, STEAP4, ZNF248, FSD1L, DCAF4L2, VPS36, FAM117B, CASP9, FOXM1, DGKE, HOXC8, DDX55, KIF4A, PLEKHG1, PHACTR2, ZBTB7A, ZXDB, ATP6V1C2, ERG, PRXL2C, ZBTB20, STX16, SLC2A6, HMGXB4, HMGB2, TOB1, PARP2, RNF150, RUNX3, SLC7A5, SIAH2, GRIN2D, MAPK13, METTL16, TGFBR1, CCDC144A, DNAAF10, LATS1, MYO5C, USP8, GCC2, DYNC1LI2, ZBTB26, KRT9, ZNF264, STC2, CCDC68, PDK1, ECM2, RORC, ITSN2, SYNGR3, MINAR1, TGS1, EML6, RASSF8, GGCT, TTC3, NUPR1, METTL18, TTBK2, CCDC117, MTX3, MAP2K6, PPFIA4, WNK1, ANKRD12, FHL3, KIF21A, TUBGCP3, MED7, EBF1, PHF3, MDGA2, HEY1, CES3, ODF2L, MSL2, ST14, ZNF286A, DNAAF3, RTL10, ANKRD27, CHST5, MTAP, TRAF5, WDR44, CPS1, ADRB1, FBXW2, USO1, BRD8, SHFL, FRK, GPR75, TOP2A, C2orf68, ZNF480, GPC2, COL27A1, RBM14, ICOSLG, ZFX, TAF5, RAD52, CHURC1, E2F5, LPP, ZNF782, HAUS1, OTUD3, PHF10, HNRNPA1L2, PNISR, NKRF, IPPK, WDSUB1, C19orf12, USH1C, PRKRIP1, TRIT1, SMC6, SLC10A7, SPEG, BRDT, RASA2, STX1A, RFXAP, SNRPD1, EID1, LRIG2, EEIG2, CLSPN, RPAP2, ZIC5, ARHGAP32, FBXO41, CAPRIN2, PRX, B3GNT5, RDH13, HORMAD1, MELK, CRACDL, ZNF845, ONECUT2, DRC8, MAPK1IP1L, THAP6, LRRC58, SNAP25, PER2, PET117, PFAS, SIM2, SKA3, PHC3, U2SURP, CHCHD10, ARHGAP11A, CLTCL1, LRATD2, FOXN4, PTPN12, PTRH1, DNMT3A, TAF15, TULP3, PDAP1, ZSCAN9, IL21R, ICE1, SLC28A3, OFD1, PABIR1, PTAFR, URI1, DNAJC22, PRDM15, IGSF9B, WDR33, ACTL8, USP31, TSEN2, LRCH3, TRIM56, HSF4, RAB13, BRCC3, CFAP418, RBMXL1, RP9, MYO18A, PNRC2, C5orf34, MIOX, CCDC59, FOXF2, ZBTB35, ZBED6, MACF1, FAM78A, BAZ2B, CCNO, WDR91, MCF2L, PTBP2, ANKRD26, ZDHHC23, TIGD1, SMIM10, NEIL3, PRRC2C, SRSF3, TBXA2R, CRIP2, CIT, ATAD2B, MRM1, TICRR, JPH1, LRRC3, ZNF41, MYO1G, FLT3LG, CCNB1IP1, XIAP, BIVM, DHX33, PURA, SH3BP2, CEP295, LRP1, SYT7, CELF5, MIS18BP1, MAGOHB, SV2B, MIPOL1, DORIP1, CAVIN4, ANKRD13B, PRDM4, RAB17, CDHR4, EI24, PACSIN3, BRCA2, ING2, MCEE, MICAL1, CHD1, CLOCK, SGO2, ZNF766, MLKL, TASOR, CCDC57, ABCC2, PPP1R12A, MTDH, CCDC88C, CRKL, TEC, LRRC37B, WNT6, ASS1, FASTK, SH3TC2, BMP2, TJP3, UCP3, RNF187, WNT10B, LIF, ZFAND1, ZNF146, DPP8, LTO1, C2orf69, PRELID3B, HAUS6, H1-4, DCUN1D2, KIF27, TNRC6B, FBLIM1, ELK4, CCDC66, GTF2H2, TUT4, CACNG8, GCLM, CAMK2N1, DDIT4, DUSP18, PLAG1, OLFM1, PURB, IKBKE, FBXW8, CPAP, TTK, MUC16, PYROXD1, NHERF2, NAT16, TAS2R20, LIMD2, MOB3C, TERT, RBM5, ATXN7, ACVRL1, VIPR2, MPP3, RFC4, PPFIA1, ZC3H13, MSANTD3, PRR5, CHRND, HNRNPD, MTF1, DOK4, GTSE1, MTRFR, NUF2, GLI1, PSMG3, VHL, RFX7, FSAF1, PLIN4, COL1A1, RAB11FIP4, NFKBIA, FAM107B, NOTUM, FCHO1, HSBP1L1, EXPH5, KMT5C, NSD3, ZNF700, BAZ1B, ALS2CL, SPSB2, ARHGEF9, ANKIB1, ZNF839, CELF1, TNFRSF25, IGF2BP1, MED17, SNX24, INTS6, SLC38A1, SPIN3, AGAP9, SLC25A43, MED12, ANXA8L1, RCOR3, GDA, JDP2, CHML, CCDC191, PRKD3, SELENOI, ZBED1, CLK2, C6orf62, ZBED5, DCP2, BCLAF1, DOK7, CNGB1, ADGRG3, PTGS1, HMMR, ZNF697, INPP5J, ZBTB6, TOGARAM2, ANKRD18A, NFATC2, CLMN, DUSP9, TBCEL, GOLGA2, NTRK1, PPFIBP2, CDH5, TAF8, DUSP12, THUMPD2, SUZ12, HGH1, SYP, TNNI3, ASNS, GNL3L, YLPM1, SYNCRIP, GJC1, ATF4, CPLX3, MNMIP1, CHD9, NOS1AP, SUPT6H, KLHDC7B, HOXC4, TBX3, ZFR2, PSD4, CPSF2, USP42, CCDC88A, MCIDAS, PRICKLE3, ATP8B3, CTDSPL, PLCB2, DGKH, HARS2, BEGAIN, ZSWIM9, BLTP3A, HMBOX1, PRRT1, PPP4R3A, ANO7, DENR, KIF21B, DLX1, NPHP3, ZBED4, LARP7, JMY, REV3L, PMS1, CD83, CENPK, PDZD7, RAVER2, SH2B3, GPATCH2L, CYB5D1, JRKL, ZNF786, OTX1, AMDHD2, PIBF1, PRXL2A, CSF1R, PPIG, ZNF783, HNRNPM, NAV1, GPATCH4, ESCO1, PLCXD1, N4BP3, KAT6A, ZSCAN32, SERTAD2, PPAN, ZBTB34, ZNF430, RSAD1, SP1, LYSMD3, IZUMO1, DCP1A, ANAPC16, USP36, SOX18, RBM12, SAPCD2, GCNA, KNDC1, UNC5B, MYO7A, CATSPER2, SAP30L, UCHL5, SIK1, RLF, ENOX1, WIPI1, EMSY, C5AR1, SLC25A37, KIF15, FUBP1, ROCK1, GEN1, UNC13D, STK38L, PRG4, PLEKHH1, ADM5, NFIC, VWDE, CPZ, RASSF9, YY2, NOL8, MAP6D1, PATL1, TLE6, RHOQ, PHF21A, ZNF106, GIPC3, NEURL1B, LRIF1, KIF5B, DROSHA, USP1, LIN9, ZNF148, BRCA1, CEP57, NACA2, CWC27, SPEN, NBPF10, RBMX, ANP32E, HJURP, STOX2, KNTC1, RNF24, MZF1, ZNF566, C6orf47, TET3, OBSCN, ATAD5, CUX1, AGAP4, GKAP1, VPS13D, IL18BP, NF1, SOCS2, ERCC6L, UIMC1, ATRX, USP2, TTC16, MEX3A, ARCN1, ORC6, CDC26, WNT2B, BORA, FABP3, ZNF785, YOD1, RPL22, DSP, MARK3, MECP2, BTN3A3, CCDC112, NT5DC2, PLD2, DIP2A, SETD5, SOHLH2, CIP2A, SRSF1, FOXO3, DLG1, HABP4, ACACB, CLASRP, NSL1, FCHSD1, FUT1, TLR6, WDR35, SMC1A, DDX21, MORF4L2, LCOR, CCNT2, TSLIG1, RESF1, PRR14L, ZNF587B, CBFA2T3, MTERF2, ZNG1F, GIGYF1, MFSD6, KBTBD6, PTP4A2, TRNT1, OXTR, AGO4, KIF14, HOXD10, TUBE1, ANKRD49, RNASEH1, INSC, FAM110D, NME6, PATJ, EXOC3L4, EZH1, SH3RF2, SLC2A3, SNX30, RIF1, D2HGDH, TRMT10B, HMGB3, RAPGEFL1, NFATC2IP, PROSER3, RWDD3, ZNF555, CCSER2, LARS1, ZNF318, ZWILCH, DOK1, STAC3, LSM14B, AGAP6, KIAA1958, KIF26A, FAM217B, NSA2, HROB, KCNJ2, MYLK2, WAC, ZNF354A, SNX27, DNMT3B, SOCS6, FAM167A, WFDC1, RASSF1, ZSCAN12, FGF21, CARD14, FOXP1, PHYHD1, BTBD7, ZNF680, CERS4, ZNF398, MSS51, PTCD3, PKD2, NFX1, ZNF638, RPL17, RIN1, METTL21A, NAPRT, SPATA13, MANSC1, ADM2, PLEKHG6, UBXN7, CEP95, MIER1, WDR82, NUDT19, KNL1, PHIP, CHD2, TEAD1, TBL1X, TMCO6, AMER1, OXCT2, GPT2, CLSTN3, HR, EXOSC8, ZNF830, SLC25A16, CDK5RAP2, UVRAG, KLF12, KLF7, PER3, EML2, KNSTRN, GCFC2, KREMEN2, SHPRH, PIF1, LETMD1, RAC3, NPIPB3, PIK3CD, ZNF639, ZCCHC14, KANK4, TMEM79, FBXO45, THOC2, APOL6, TMCC1, RSBN1L, ZNF641, NOP58, PCK2, AKAP9, CORO2A, GCGR, STX17, PPP1R26, ZNF652, RMI2, AURKA, POLM, NEK3, TCHP, SLTM, KTN1, CHAF1A, FOXL1, KLF2, EBLN2, CDC42EP3, N4BP2L2, ACBD3, PNPLA3, LYAR, RPL12, RAD50, NCOR1, SIX1, SCG2, SIAH1, LTV1, TSC22D3, ZNF343, LARP1B, FMN2, MTUS2, RIOX2, ADAT2, RPL5, UTP14A, SLC12A3, HEY2, SRRM5, STAC2, RCAN3, SMAD6, TOP1MT, UPF2, GORAB, PDE4D, USP21, GPR135, PUM3, LMNB1, SLC29A1, NPM1, LMAN1L, ERICH1, OSBPL5, PAXIP1, MYH4, ZBTB43, EIF2AK4, RABGGTB, SFPQ, ZCCHC8, MYH3, ENGASE, GNL3, FEZ2, CEP128, TRAPPC2, SLC2A4, RBBP4, RP1L1, ZMYM1, ADAMTS6, PDCD7, PBX2, ITFG2, ENTPD2, KIF20B, INVS, GLYCTK, DIO2, IRS2, HNRNPUL2, KRIT1, CCDC40, NANP, IBA57, SPINK5, ZBTB33, NCF2, TMEM231, CDKL5, CENPI, BACH2, DIRAS1, RPS6KA2, NIBAN1, GPCPD1, ITPRIPL2, TNS4, PWWP2A, BICD1, LARP1, NXPE3, CWF19L2, RGL3, ABRAXAS2, SMG1, QRSL1, NIN, CENPE, CXorf38, ZNF267, EPM2AIP1, GNA13, U2AF1L4, EPC2, TMEM178B, ZNG1A, PRELID3A, DIXDC1
